Paper: PMC10316189
Source: Rummagene, which extracts columns of genes from supplementary tables. Genes are given as human symbols even where the study used another organism, and not in the table's order.

Column: kjpp-27-4-311.nxml--Ion_channel_name
Caption: severe behavioral impairment in paroxysmal dyskinesia tests, suggesting its role in promoting seizure propensity (**Table 1**)  Lysosomal ion channels and diseasesTPC1TPC2TMEM175BKTRPML1TRPML2TRPML3ClC7
Genes (7): TPCN1, KNG1, TMEM175, MCOLN1, TPCN2, MCOLN3, MCOLN2
